Paper: PMC2800233
Source: Rummagene, which extracts columns of genes from supplementary tables. Genes are given as human symbols even where the study used another organism, and not in the table's order.

Column: gkp882_nar-01053-met-g-2009-File009.xls-Sheet1-The_basic_statistic_of_63_novel_promoter_CGIs_identified_only_by_CpG_MI
Caption: [Supplementary Data]
Genes (34): ACTN2, ADPRHL1, ALDH3B1, BRD4, C16orf54, C1QTNF5, CDHR2, DNAJC12, FMOD, FOXN1, GABRA3, HAS1, IFIT5, ITIH3, KAT7, KIF2B, LDHD, LILRB3, NKX2-3, PER1, POU4F1, PSG9, RNF26, SACK1E, SLC25A34, TESK2, TOM1L2, UBXN10, UCN2, VPREB3, ZNF407, ZNF436, ZNF500, ZNF677
